Paper: PMC11178497
Gene lists read by software from the paper's tables and supplementary files (Rummagene). Names were converted to human gene symbols, whatever the organism studied; row order is not kept.

Column: 41435_2024_274_MOESM9_ESM.xlsx-Sheet1-Supplementary_Table_04_Gene_list_from_Folding_assembly_and_peptide_loading_of_class_I_MHC_R-HSA-983170_reactome_pathway
Genes (29): ATG14 B2M BCAP31 BECN1 CALR CANX ERAP1 ERAP2 HLA-A HLA-B HLA-C HLA-E HLA-F HLA-G HSPA5 PDIA3 PIK3C3 PIK3R4 SAR1B SEC23A SEC24A SEC24B SEC24C SEC24D SEC31A TAP1 TAP2 TAPBP TIMP1
